Paper: PMC11584476
Gene lists read by software from the paper's tables and supplementary files (Rummagene). Names were converted to human gene symbols, whatever the organism studied; row order is not kept.

Column: 10792_2024_Article_3362.nxml-Table_1-Gene; 10792_2024_Article_3362.nxml-Table_2-Antibody
Genes (6): OCLN, IL6, AQP4, TJP1, VEGFA, CCL2
